Paper: PMC8477535 (part 15 of 25)
Gene lists read by software from the paper's tables and supplementary files (Rummagene). Names were converted to human gene symbols, whatever the organism studied; row order is not kept.

Column: 12943_2021_1419_MOESM11_ESM.xlsx-Mal_clone_follow_up_vs_patch-Unnamed_0
Caption: after initial sampling (Fig. 7 A). The single malignant clone (Fig. 7 B-C, Tables S**10**)  Additional file 11: Table S10
Genes (331): A1BG, ADAM10, AHNAK, AHR, ALDOA, ALOX5AP, AMD1, ANKRD12, ANKRD28, ANXA1, ANXA2, ANXA5, ARHGDIB, ARID5B, ATF4, ATP2A1, ATP5F1E, ATP5ME, ATP5MJ, BHLHE40, BIN1, BIRC3, BRD2, BSG, BTG1, C12orf75, C1QBP, C20orf204, CAPG, CAPZB, CASP8, CAST, CCL17, CCL18, CCL19, CCND2, CCR2, CD27, CD3E, CD44, CD63, CD69, CD7, CD70, CD9, CD96, CDK6, CDKN1A, CDKN1B, CDKN2A, CEMIP2, CIRBP, CISH, CITED2, CKLF, CLDND1, CLEC2B, CLK1, CLU, CNBP, CNOT6L, COX17, COX7B, CREM, CSDE1, CST3, CXCR4, CXCR6, CYBA, CYP2R1, CYTIP, DAZAP2, DDIT4, DDT, DDX17, DNAJA1, DNAJB1, DNAJB6, DOK2, DRC9, DUSP1, DUSP10, DUSP2, DUSP4, DUT, EEF1A1, EEF2, EIF1, EIF1AX, ETV1, FASLG, FCER1G, FGFBP1, FKBP5, FOSB, FOXP2, FRMD4B, FSCN1, FTH1, FXYD1, FXYD2, GAPDH, GEM, GIMAP1, GIMAP2, GIMAP4, GIMAP6, GIMAP7, GLIPR1, GPBP1, GPR174, GSPT1, GSTK1, GSTP1, GTF2B, GYG1, GZMB, GZMH, H1-10, H2AX, H3-3B, HERPUD1, HERPUD2, HLA-DRA, HLA-DRB1, HNRNPAB, HNRNPD, HSP90AA1, HSPA1A, HSPA1B, HSPA8, HSPB1, ID3, IDS, IER2, IFITM3, IFNG, IL22, IL2RA, IRF1, ITGAE, ITGB1, ITK, ITM2B, ITPR1, IVNS1ABP, JAML, JMJD6, JUNB, KHDRBS1, KLF6, KLRB1, KLRC1, KRT1, KRT10, KRT14, KRT5, KRT81, KRT86, LAGE3, LAPTM5, LAT2, LDHA, LGALS1, LGALS3, LGALS7B, LMNB1, LMO4, LPAR6, LSP1, LTB, MAL, MBNL2, MDFIC, MIIP, MLEC, MRPL23, MRPS34, MSC, MT-ATP6, MT-ATP8, MT-CO2, MT-ND3, MT-ND4L, MT-ND5, MT-ND6, MT2A, MT3, MTDH, MTLN, MTSS1, MYADM, MYC, MYCBP2, MYO7A, NBAS, NCOR2, NDUFA1, NDUFA11, NDUFA3, NDUFB1, NDUFC1, NF1, NIBAN1, NOP53, NR4A1, NR4A2, NTRK2, OSTF1, PABPC1, PAK2, PDE4B, PDE4D, PET100, PFKFB3, PGAM1, PGK1, PHTF2, PKM, PLP2, PNRC1, POLR2L, PPP1R15A, PPP1R2, PRDM1, PRDX1, PRNP, PTHLH, PTMA, PTTG1, RCBTB2, RGS1, RGS16, RGS2, RHBDD2, RHOA, RHOC, RNASEH2B, RNF19A, ROMO1, RPL37, RPL37A, RPL38, RPL39, RPS2, RPS20, RPS21, RPS27, RPS27L, RPS28, RPS29, RPS8, RSRP1, RTKN2, RTN4, RUNX2, S100A8, SAMSN1, SARAF, SAT1, SCML4, SDCBP, SDF4, SEMA4D, SERP1, SERTAD1, SFPQ, SH3BGRL3, SLA, SLC2A3, SLC75A1, SLIRP, SNRNP70, SNX20, SPOCK2, SPTAN1, SRGN, SSR2, STAT1, STAT3, STK17A, STK17B, STOM, SURF4, TAGAP, TAGLN2, TANK, TCF25, TENT5C, TERF2IP, TGIF1, THEMIS, TMA7, TMEM165, TMPRSS11E, TMUB1, TNF, TNFAIP3, TNS3, TOB1, TOMM7, TPI1, TRADD, TRIM4, TRIR, TSC22D3, TUBA1A, TUBA4A, TXK, UBB, UBC, UGP2, UQCRQ, VAMP2, VPS51, WSB1, XBP1, XCL1, XCL2, YBX1, YDJC, ZC3H12A, ZC3HAV1, ZFHX3, ZFP36, ZFP36L1, ZFP36L2, ZNF267, ZNF331, ZNF683, ZNF800

Column: 12943_2021_1419_MOESM11_ESM.xlsx-Mal_clone_follow_up_vs_tumor-Unnamed_0
Caption: after initial sampling (Fig. 7 A). The single malignant clone (Fig. 7 B-C, Tables S**10**)  Additional file 11: Table S10
Genes (217): A1BG, AHNAK, AHR, ANP32B, ANXA1, ANXA2, ARF5, ARHGDIB, ARL6IP4, ARPC2, ATP1B3, ATP5ME, ATP6AP1, ATP6V0C, BATF, BIN1, BTG1, C12orf75, C1QBP, C20orf204, CAPG, CCL17, CCL19, CD248, CD55, CD6, CD63, CD74, CDCA7, CEMIP2, CHLSN, CITED2, CLDND1, CLEC2B, CLU, CNDP2, COX5A, CREM, CSF2, CST3, CST7, CTSH, CYBA, DDIT4, DEK, DUSP1, DUSP2, DUSP4, EEF1B2, EIF5A, EMD, EWSR1, FGFBP1, FGFBP2, FKBP5, FSCN1, FTH1, FXYD2, FXYD7, GADD45B, GAPDH, GEM, GIMAP1, GIMAP2, GIMAP4, GIMAP6, GIMAP7, GLS, GSPT1, GUK1, GZMB, H1-10, H2AX, HERPUD2, HLA-DPA1, HLA-DPB1, HLA-DQA1, HLA-DRA, HLA-DRB1, HNRNPAB, HNRNPD, HNRNPK, HSPB1, IDH2, IDS, IER2, IL9R, IRF1, ISCU, ISG15, ITGB1, ITM2A, ITM2B, IVNS1ABP, JTB, JUN, KHDRBS1, KLRC1, KRT14, KRT5, KRT86, LAT2, LCP1, LDHA, LGALS1, LGALS3, LGALS7B, LMNA, LPAR6, LRP1B, LSP1, LTB, MAD2L2, MAP1LC3B, MCM7, MLEC, MPG, MRPL41, MT-ATP6, MT-CO2, MT-ND2, MT-ND4L, MT-ND5, MT-ND6, MTDH, MTLN, MYCBP2, MYDGF, MYH9, MYL12A, NAA10, NDUFA11, NDUFA3, NONO, NOP53, NUCB2, OSBPL5, P4HB, PDIA3, PFN1, PGK1, PLP2, PNRC1, PPP1CC, PTGER4, RALY, RANBP1, RASAL3, RGCC, RGS1, RHEB, ROMO1, RPL10A, RPL12, RPL13A, RPL23, RPL27, RPL27A, RPL34, RPL36, RPL37, RPL37A, RPL38, RPL39, RPLP2, RPS17, RPS19, RPS2, RPS20, RPS21, RPS27, RPS28, RPS29, RPS5, RPS8, RSRP1, RTN4, S100A10, S100A8, SAMSN1, SCML4, SDF2L1, SDF4, SEPTIN11, SERP1, SFPQ, SIT1, SLC25A39, SLC66A3, SRGN, STK17A, STMN1, TAGLN2, TCF25, TERF2IP, TMA7, TMEM165, TMPRSS11E, TMSB4X, TMUB1, TNFRSF18, TOMM7, TPM4, TRADD, TRAT1, TRIM4, TRIR, TSC22D3, TXNIP, UBC, WDR1, XCL1, XCL2, YBX1, YWHAQ, ZFP36L1, ZNF800

Column: 12943_2021_1419_MOESM4_ESM.xlsx-Mal_Clone_MF309_tumor_vs_patch-gene
Caption: lesions for each patient individually, by calculating total numbers of DEGs per cluster (Fig. **3**)  Additional file 4: Table S3
Genes (115): ACAP1, ALOX5AP, ANKRD28, AQP3, ARID5B, ARL6IP5, ATP6AP1, BATF, BHLHE40, BIRC3, BTG2, C12orf75, CD44, CD55, CD69, CDKN1A, CDKN2A, CIRBP, CLU, COX5A, COX7B, CRIP1, CXCR4, CXCR6, CYTIP, DNAJA1, DNAJB1, DRC9, DUSP4, DUT, FCER1G, FGFBP1, FRMD4B, FSCN1, FTH1, GEM, GLIPR1, GSTP1, GZMB, GZMH, HSP90AA1, HSPA1A, HSPA1B, HSPA8, IDH2, IFITM1, IFITM2, IFNG, IL22, IL2RA, IL7R, JMJD6, JTB, JUN, KLF6, KLRB1, KRT81, KRT86, LMO4, MCM7, MRPL41, MRPS34, MSC, MT-ATP6, MT-ND2, MT-ND5, MT2A, MT3, MYC, NBAS, NDUFA1, NR4A1, PDE4B, PDE4D, PDIA3, PFN1, PGLS, PPP1CC, PPP1R15A, PPP1R2, PRDM1, PRDX2, RALY, RANBP1, RGS1, RGS2, RPL37, RPL39, RPS27, RPS29, SAMSN1, SDCBP, SEPTIN11, SH3BGRL3, SIT1, SLA, SLC2A3, SLC66A3, STAT1, STAT3, STK17B, TAGAP, TENT5C, TGIF1, TNF, TNFRSF18, TNS3, TUBA4A, TXNIP, UBC, XCL2, ZFP36, ZFP36L2, ZNF331, ZNF683

Column: 12943_2021_1419_MOESM4_ESM.xlsx-Mal_Clone_MF311_plaque_vs_patch-gene
Caption: lesions for each patient individually, by calculating total numbers of DEGs per cluster (Fig. **3**)  Additional file 4: Table S3
Genes (460): ABRACL, ADA, AEBP1, AHCY, AHSA1, AICDA, AKR1A1, ALOX5AP, ANKRD12, ANKRD44, ANP32B, ANP32E, ANXA1, ANXA11, ANXA2, ANXA5, APEX1, APOBEC3G, ARF5, ARID4B, ARID5B, ASF1B, ASS1, ATF5, ATM, ATP1B3, ATP5IF1, ATP5MC1, ATP5MC3, ATP5MJ, AZIN1, BAIAP3, BIN2, BIRC3, BIRC5, BRD2, BTG1, BTG2, C12orf75, C1QBP, CALM1, CALM3, CALR, CARHSP1, CBLB, CBX5, CCDC85B, CCNB2, CCND3, CCR7, CCT3, CD247, CD27, CD28, CD37, CD3G, CD48, CD52, CD69, CD70, CD79A, CD84, CD8A, CD96, CDCA4, CDCA7, CDK1, CDK4, CDK6, CDKN1B, CENPF, CENPN, CENPU, CENPW, CHCHD2, CHN1, CKLF, CKS1B, CKS2, CNN2, COCH, CORO1B, COX16, COX5A, CPM, CPNE2, CRIP1, CST3, CTSL, CXCL10, CXCL14, CXCR4, CYBA, CYC1, CYLD, CYTIP, DCTPP1, DDIT4, DDX17, DDX6, DEK, DENND2D, DHFR, DNAJB1, DNAJC9, DNMT1, DOK2, DTYMK, DUSP1, DUT, EIF1, EIF2AK1, EIF5A, ENO1, EPB41, ERH, EVL, EZH2, FABP5, FCMR, FEN1, FGFR1, FKBP3, FLNA, FPGS, FTL, FUT8, FYB1, FYRD1, GADD45B, GADD45GIP1, GAPDH, GBP2, GCC2, GCHFR, GGCT, GIMAP1, GIMAP4, GIMAP5, GIMAP7, GINS2, GLCCI1, GNG13, GNG4, GNG5, GOLGA7, GOT2, GPR155, GPR183, GRK2, GSTK1, GTF3A, GUK1, GZMM, H1-0, H2AX, H2AZ1, H2AZ2, H4C3, HACD1, HAUS4, HCST, HELLS, HLA-A, HLA-B, HLA-C, HLA-DRA, HLA-DRB1, HLA-F, HMGA1, HMGB1, HMGB2, HMGB3, HMGN1, HMGN2, HNRNPA3, HNRNPAB, HNRNPC, HNRNPH3, HNRNPM, HNRNPR, HPRT1, HSBP1, HSP90AA1, HSP90B1, HSPA1A, HSPD1, HTATSF1, ICA1, ICOS, IDH2, IFI6, IFITM1, IGFBP4, IGFL2, IKZF2, IL16, IL7R, ILF2, ILK, IMPDH2, ISCA2, ISG15, ISG20, ITGB1, ITGB2, ITM2A, ITM2B, ITM2C, ITPR1, JPT1, JUN, JUNB, KIR2DL1, KIR2DL3, KIR3DL1, KRT1, KRT10, KRT14, KRT5, KRT7, KTN1, LAGE3, LBH, LCP2, LDHB, LGALS1, LGALS7B, LIMS2, LMNA, LMNB1, LMO4, LSM4, LTA, LTB, LYPLA1, MACROH2A1, MAD2L1, MAD2L2, MAGOH, MAL, MAT2B, MCM2, MCM3, MCM4, MCM5, MCM7, MDH1, MIF, MIS18BP1, MKI67, MRPL52, MRPS34, MT-ATP6, MT-CYB, MT-ND2, MT-ND3, MT-ND4, MT-ND5, MT1X, MTHFD1, MX1, MYL6, MZT2A, MZT2B, N4BP2L2, NAPRT, NASP, NDFIP1, NDUFB1, NDUFS5, NEDD8, NELL2, NFKBIA, NINJ1, NIPSNAP2, NME1, NR4A2, NT5C, NUDT21, NUSAP1, OAZ1, ORC6, OSGEP, P4HB, PA2G4, PABPC1, PAICS, PARP1, PASK, PCLAF, PCMTD1, PCNA, PDIA3, PDIA6, PFN1, PGLS, PHB1, PIK3IP1, PIM2, PITHD1, PKIG, PKM, PKMYT1, PLAAT4, PLEK, PLP2, PNN, PNRC1, POLD2, PPA1, PPDPF, PPFIBP1, PPIA, PPM1G, PPP1R15A, PPP1R2, PRDX1, PRDX3, PRELID1, PRG4, PRKACB, PRKAR1B, PRKCB, PRKCH, PRMT1, PSMA3, PSMA4, PSMA6, PSMA7, PSMB2, PSMB8, PSMB9, PSMC1, PSME2, PTGES3, PTHLH, PTMA, PTPRC, PTTG1, RAB4A, RAN, RANBP1, RASA4, RBL2, RBM17, RBX1, RDH10, RFC2, RHOH, RIPOR2, RNASET2, RNF19A, RNF213, ROMO1, RPA3, RPL30, RPL36AL, RPS2, RPS25, RPS27L, RRM1, RSRP1, RTKN2, RTN3, RTRAF, S100A6, S100A7, S100A8, S100A9, SAE1, SAMD9, SARAF, SAT1, SCCPDH, SCML4, SDHAF3, SELL, SEM1, SERINC1, SESN3, SGK1, SIGMAR1, SIRPG, SIVA1, SLAMF6, SLC25A39, SLC2A3, SLFN5, SLIRP, SMC1A, SMC2, SMC4, SNRNP25, SNRPA, SNRPB, SNRPD1, SNRPE, SNRPF, SNRPG, SNX29, SPINT2, SPOCK2, SPTSSA, SQSTM1, SRP9, SRSF2, SRSF3, SRSF5, SSRP1, STAT3, STMN1, STOML2, SUB1, SUPT16H, SUSD4, TAGAP, TALDO1, TC2N, TCF7, TK1, TKT, TMC8, TMEM106C, TMEM160, TMX1, TNFAIP3, TNFSF8, TOB1, TOP2A, TPI1, TPR, TRAP1, TRIB2, TSC22D3, TUBA1B, TUBA1C, TUBB, TXN, TXNIP, TYMS, UBE2C, UBE2J2, UBE2T, UQCRFS1, USP1, VDAC1, VIM, VRK1, VSIR, YBX1, YEATS4, YWHAE, YWHAQ, ZC3HAV1, ZFP36, ZG16B, ZNF331, ZNF365, ZWINT

Column: 12943_2021_1419_MOESM4_ESM.xlsx-Mal_Clone_MF312_plaque_vs_patch-gene
Caption: lesions for each patient individually, by calculating total numbers of DEGs per cluster (Fig. **3**)  Additional file 4: Table S3
Genes (103): ACOT7, ANXA1, ANXA2, ANXA6, AQP3, ARHGAP15, ARHGAP26, CAPG, CCDC69, CCR4, CCR7, CD177, CD27, CD40LG, CD69, CD99, CDK6, CLDND1, CPM, CPNE1, CRIP1, CSNK1A1, CXCL13, CXCR3, CXCR4, CYBA, CYSTM1, DDX3Y, DIAPH1, DSP, EIF1AY, ETFB, FKBP5, FOS, FXYD2, FZD3, G3BP1, GLRX3, GPR171, GYPC, HCST, HLA-DPB1, HLA-DQA1, HLA-DQB1, HLA-DRA, HLA-DRB1, HLA-DRB5, HSPA1A, HSPA1B, HSPA8, IFI6, IFITM1, IL7R, ISG15, ITK, KLRB1, KRT1, KRT14, KRT5, LAPTM5, LGALS3, LMO4, LTB, LY6E, MAP1LC3A, MAT2B, MME, MT-CO3, NDFIP1, NDUFA2, NFKBIA, NR3C1, P4HA2, PPP2R5C, PRELID1, PTN, PTPRCAP, PTTG1, RABAC1, RORA, RPL17, RPL26, RPL37, RPS14, RPS4Y1, S100A10, S100A8, SCG2, SLC25A5, SLC25A6, SOX4, STAT4, TAF7, TBCA, TCF4, TMED9, TNF, TSC22D3, TXNIP, UBLCP1, UTY, ZFP36, ZFP36L2

Column: 12943_2021_1419_MOESM4_ESM.xlsx-Tc_MF309_tumor_vs_patch-gene
Caption: lesions for each patient individually, by calculating total numbers of DEGs per cluster (Fig. **3**)  Additional file 4: Table S3
Genes (30): ACAP1, ANXA2, CCNH, CD44, CD69, CD8A, CLK1, CNBP, CXCR4, CYBA, CYTIP, DNAJB1, EEF1A1, GSTK1, H3-3B, HSPA1B, HSPA8, KLF6, LAPTM5, MT-ATP6, NFKBIA, NIBAN1, PFN1, PNRC1, SARAF, ST3GAL1, TSC22D3, TXNIP, UBC, ZFP36

Column: 12943_2021_1419_MOESM4_ESM.xlsx-Th_MF309_tumor_vs_patch-gene
Caption: lesions for each patient individually, by calculating total numbers of DEGs per cluster (Fig. **3**)  Additional file 4: Table S3
Genes (12): BAZ1A, CXCR4, DNAJB1, EEF1A1, IL7R, KLF6, PFN1, RACK1, STK4, TPT1, TSC22D3, TXNIP

Column: 12943_2021_1419_MOESM4_ESM.xlsx-TREG_MF309_tumor_vs_patch-gene
Caption: lesions for each patient individually, by calculating total numbers of DEGs per cluster (Fig. **3**)  Additional file 4: Table S3
Genes (22): BTG2, CCNH, CD44, COX5A, CTLA4, CXCR4, CYTIP, DAZAP2, DNAJB1, FTH1, IL7R, KLF6, LEPROTL1, PFN1, PLP2, RABAC1, RGS1, SAMSN1, SLC2A3, TSC22D3, UBC, ZFP36

Column: 12943_2021_1419_MOESM4_ESM.xlsx-Tc_MF311_plaque_vs_patch-gene
Caption: lesions for each patient individually, by calculating total numbers of DEGs per cluster (Fig. **3**)  Additional file 4: Table S3
Genes (72): ACTG1, ANP32B, ARF5, AURKB, BBLN, BTG1, CAV1, CCL5, CCNA2, CD151, CD27, CD69, CD74, CDC20, CDKN3, CENPF, DEK, FABP5, FXYD6, GADD45GIP1, GAPDH, GZMH, GZMM, HLA-DMA, HLA-DRA, HLA-DRB1, HMGB2, HMGN1, HMOX1, IFITM1, ITM2A, ITM2B, KIFC1, KRT10, KRT14, LGALS7B, MAD2L1, MKI67, NUCB2, PARK7, PCLAF, PCNA, PKM, PPM1G, RANBP1, RBBP7, RHOA, RPL13, RPL19, RPL30, RPL32, RPL34, RPL39, RPS12, RPS15A, RPS25, RPS27, RPS27A, RPS3, S100A7, S100A8, S100A9, STMN1, THOP1, TNFRSF9, TOP2A, TUBA1B, TUBB, TYMS, UBE2C, XCL1, XCL2

Column: 12943_2021_1419_MOESM4_ESM.xlsx-Th_MF311_plaque_vs_patch-gene
Caption: lesions for each patient individually, by calculating total numbers of DEGs per cluster (Fig. **3**)  Additional file 4: Table S3
Genes (5): CD74, GZMK, KRT14, S100A7, S100A8

Column: 12943_2021_1419_MOESM4_ESM.xlsx-TREG_MF311_plaque_vs_patch-gene
Caption: lesions for each patient individually, by calculating total numbers of DEGs per cluster (Fig. **3**)  Additional file 4: Table S3
Genes (16): ACTB, HLA-DPA1, HMGN1, LGALS1, PFN1, RPL3, RPL30, RPS12, RPS27, RPS9, S100A4, S100A7, S100A8, S100A9, SARAF, VIM

Column: 12943_2021_1419_MOESM8_ESM.xlsx-C0_TC1-Unnamed_0; 12943_2021_1419_MOESM8_ESM.xlsx-C0_TC1-Gene
Caption: DEGs to be present in monoclonal γδ T cell clusters (Fig. 5 F, Table S6-S**7**)  Additional file 8: Table S7
Genes (485): ABHD17A, ACAA2, ACAP2, ACOT7, ACTR3B, ADA, ADAM15, ADD3, ADRM1, ADTRP, ALOX5AP, ANK2, ANP32B, ANTKMT, ANXA11, ANXA2, AP1S1, APBB1IP, APOBEC3G, AREG, ARF5, ARHGAP15, ARHGAP9, ARL2BP, ARL6IP5, ARPC1B, ARPC5L, ATP1A1, ATP1B3, ATP2B4, ATP5F1B, ATP5F1D, ATP5MC1, ATP5MC3, ATP5MF, ATP5MG, ATP5PF, ATP6V0C, ATP6V0E2, ATP6V1F, BANF1, BATF, BAX, BIRC3, BSG, BST2, BTG2, BUD23, C1QBP, C1orf162, CACNA2D4, CALM1, CALR, CAPG, CARD19, CCDC85B, CCL5, CCR6, CCT2, CCT5, CCT8, CD151, CD247, CD3E, CD5, CD63, CD69, CD70, CD74, CD82, CD9, CDIP1, CDK4, CDKN1A, CDKN1B, CEMIP2, CGAS, CIAO1, CIAO2A, CISD3, CITED2, CLDND1, CLIC1, CLU, CMC1, COMMD7, COMTD1, COPS6, CORO1B, COX5A, CREM, CRIP1, CST3, CST7, CSTB, CTSB, CTSC, CTSH, CTSW, CXCL14, CXCR4, CXorf38, CYC1, CYP51A1, CYRIB, DBN1, DCTN2, DDAH2, DGKA, DNAJC2, DRAP1, DUSP2, DUT, DYNC2I1, EBP, EEF2, EFHD2, EGLN3, EIF4A3, EIF4H, EIF5A, ENO1, EPS8L2, ESYT2, ETHE1, EVI2B, EZR, FAAP20, FASLG, FBL, FDX1, FIS1, FKBP5, FLT3LG, FNTA, FOS, FPGS, FTH1, FXYD2, FYB1, GADD45GIP1, GAPDH, GEM, GFUS, GLIPR1, GLUL, GNB2, GNG2, GNLY, GPBP1, GPI, GPR183, GPSM3, GPX4, GRB2, GRSF1, GSN, GTF2I, GTF3A, GUK1, GUSB, GYG1, GZMA, GZMB, GZMH, GZMK, GZMM, HDAC9, HLA-E, HMGN1, HMGN3, HNRNPAB, HNRNPC, HSD3B7, HSP90AB1, HSPA1A, ICAM3, ID2, IDH2, IFI27, IFI27L2, IFITM1, IFITM2, IFNGR1, IFRD2, IKZF3, IL26, IL2RG, IL7R, IMPDH2, ING1, IQGAP1, ISG20, ITGAD, ITGB1, ITGB7, ITK, ITM2A, ITM2B, ITM2C, JMJD6, JTB, JUNB, KARS1, KDSR, KLF6, KLRC1, KRT1, KRT81, KRT86, LAGE3, LAMTOR4, LAT2, LCP1, LEPROTL1, LGALS7, LIME1, LITAF, LMNA, LMNB1, LMO4, LOXL1, LPAR6, LRRFIP1, LSM3, LSM4, LSM7, LTB, LTBP1, LTC4S, LYAR, MACROH2A1, MAP1LC3B, MATK, MBP, MCM5, MCM7, MCRIP2, MCUB, MCUR1, MDH2, ME2, METTL26, MFHAS1, MICOS10, MICU2, MIF, MLEC, MOSPD3, MPC2, MPG, MPRIP, MPST, MRPL16, MRPL20, MRPL3, MRPL41, MRPL51, MRPL54, MRPS25, MRPS33, MRPS34, MRPS6, MT2A, MYC, MYDGF, MZT2A, MZT2B, NAA10, NAA38, NAAA, NBAS, NCBP2AS2, NCOR1, NDFIP1, NDFIP2, NDUFAB1, NDUFB2, NDUFS6, NDUFS8, NELFCD, NFKBIA, NHP2, NICOL1, NINJ1, NKG7, NME1, NPM1, NR4A1, NR4A2, NT5C, NUCB2, NUCLEOLIN, NUTF2, OASL, OAZ1, ORAI2, PA2G4, PABPC1, PAG1, PARP3, PCBD1, PDAP1, PDE4D, PDIA3, PDK3, PDLIM7, PFN1, PGGHG, PGLS, PGM2L1, PHB1, PHLDA2, PI16, PIK3IP1, PKM, PNP, POLE4, POLR1H, POMP, POMZP3, POP7, PPA1, PPFIBP1, PPM1G, PPP1R10, PPP1R2, PPP2R2B, PRDM1, PRDX1, PRDX4, PRELID1, PREX1, PRF1, PRPF8, PSMA3, PSMA6, PSMA7, PSMB1, PSMB10, PSMB2, PSMB5, PSME2, PTGER4, PTP4A1, PTPA, PTPN6, PTPN7, RAB27B, RAB5IF, RABAC1, RAC2, RALGAPA1, RAN, RANBP1, RBPJ, RCSD1, REEP4, REL, RESF1, RGS10, RGS16, RGS2, RHEB, RHOC, RNF10, RNF213, RUNX3, S1PR4, SAMD3, SAMSN1, SARAF, SASH3, SCML4, SDCBP, SDF2L1, SEC13, SEM1, SEPTIN7, SERP1, SERPINB9, SET, SF3A2, SFN, SFXN1, SIGLEC7, SIGMAR1, SIRT2, SLA, SLAMF1, SLC25A38, SLC25A39, SLC27A2, SLC2A3, SLC38A5, SLIRP, SLX9, SMAP2, SMARCB1, SMIM30, SNRNP25, SNRPA1, SNRPE, SNRPG, SNX10, SNX3, SPNS1, SRGN, SRRM2, SRRT, SSBP1, SSR4, STARD3NL, STAT1, STRAP, STRN4, SURF4, SYNE2, SYNGR2, SYPL1, SYTL3, TAGLN2, TC2N, TCF7, TCN1, TESC, TGIF1, TIMM13, TLN1, TMED10, TMEM109, TMEM147, TMEM160, TMEM200A, TMEM273, TMEM91, TMIGD2, TMPRSS3, TMSB10, TNFAIP3, TOMM5, TPI1, TPM4, TPRKB, TPT1, TRAP1, TRAPPC1, TRAPPC5, TRAT1, TRIP6, TSC22D3, TSC22D4, TSEN54, TSHZ2, TSPO, TUBA1A, TUBA1B, TUBB, TUFM, TXN, TXNDC17, TXNIP, TYROBP, UBA2, UBE2F, UBE2I, UBE2J1, UQCC2, UQCRFS1, VAMP8, VAPA, VARS1, VDAC1, VIM, YARS1, YBX1, YWHAQ, ZC3H12A, ZFAND5, ZFP36, ZFP36L1, ZNF331, ZNF800, ZNHIT1, ZYX

Column: 12943_2021_1419_MOESM8_ESM.xlsx-C1_TC2-Unnamed_0; 12943_2021_1419_MOESM8_ESM.xlsx-C1_TC2-Gene
Caption: DEGs to be present in monoclonal γδ T cell clusters (Fig. 5 F, Table S6-S**7**)  Additional file 8: Table S7
Genes (144): ACAA2, ACTR3B, ADA, ALOX5AP, ANK2, ANP32B, AREG, ARF5, ARHGAP15, ARPC5L, ATP1A1, ATP1B3, ATP5MG, ATP6V0E2, BAX, BIRC3, BMAL1, C1QBP, CALM1, CAPG, CCDC85B, CCL5, CCR6, CD3E, CD9, CDK4, CLU, COPS6, COX5A, CST3, CSTB, CTSC, CTSH, CTSW, CXCR4, DUSP2, DYNC2I1, EIF5A, ESYT2, FIS1, FOS, FTH1, FYB1, GADD45GIP1, GLIPR1, GPI, GTF2I, GUK1, GZMA, GZMB, GZMH, GZMK, GZMM, HMGN1, HNRNPAB, HSPA1B, ID2, IFITM1, IFITM2, IL7R, ISG20, ITGAD, ITK, ITM2A, ITM2B, ITM2C, KLRC1, KRT81, KRT86, LGALS1, LMNA, LSM7, MACROH2A1, MAP1LC3B, MATK, MBP, MDH2, MICU2, MPG, MRPL16, MRPL41, NAA10, NBAS, NCOR1, NDFIP1, NDUFB2, NELFCD, NHP2, NICOL1, NINJ1, NKG7, NT5C, NUCB2, PA2G4, PABPC1, PCBD1, PDIA3, PFN1, PGLS, PHLDA2, PI16, PPFIBP1, PPM1G, PRELID1, PRF1, PSME2, RALGAPA1, RANBP1, RGS2, RHEB, SAMD3, SAMSN1, SEM1, SF3A2, SLAMF1, SLC20A1, SLC25A39, SLC2A3, SPNS1, SRGN, SSBP1, STAT1, SYNE2, TCF7, TCN1, TIMM13, TMEM160, TMSB10, TMSB4X, TNFAIP3, TPM4, TRAPPC5, TRAT1, TSEN54, TSHZ2, TUBA1B, TYROBP, UBE2B, UBE2I, UBE2J1, UQCRFS1, VIM, YBX1, ZFP36

Column: 12943_2021_1419_MOESM8_ESM.xlsx-C2_DC1-Unnamed_0; 12943_2021_1419_MOESM8_ESM.xlsx-C2_DC1-Gene
Caption: DEGs to be present in monoclonal γδ T cell clusters (Fig. 5 F, Table S6-S**7**)  Additional file 8: Table S7
Genes (224): ABCA1, ABCA6, ACADVL, ACP5, ACTB, ACTR3, ADAMDEC1, ANKRD10, ANP32B, ANXA11, AOAH, APOE, APP, APPL1, ARHGAP4, ATF3, ATP1B3, B2M, BCL2A1, BHLHE40, BTG1, C1QB, C3AR1, C5AR1, CARD16, CASP1, CCDC85B, CD14, CD163, CD1A, CD1B, CD1C, CD1E, CD40, CD44, CD52, CD55, CD68, CD99, CFD, CFP, CHCHD10, CHMP1B, CLEC5A, COX5A, COX8A, CREM, CRIP1, CSF1R, CSRNP1, CST3, CTSB, CTSC, CTSZ, CXCL10, CXCL2, CXCL3, CXCL9, CYBB, DAB2, DBNDD2, DECR1, DNAJA1, DNASE1L3, DPP7, DSC2, DUSP1, DUSP2, EMP2, ETS2, F13A1, FAAP20, FABP5, FCER1A, FCGRT, FCN1, FILIP1L, FOLR2, FOS, FOSB, FTH1, FTL, GADD45GIP1, GBP1, GBP5, GFRA2, GLIPR2, GLUD1, GLUL, GNG5, GPAT3, GRB2, GTF3A, GUK1, GZMA, GZMK, H2AZ2, HBEGF, HCAR2, HEXB, HLA-A, HLA-B, HLA-C, HLA-DQA2, HMGN1, HSPA1A, IER3, IFI27, IFI6, IFITM1, IFITM3, IGSF6, IL10RA, IL7R, IRF1, ISCU, ITGAM, ITM2B, JUNB, LAIR1, LAP3, LCP1, LMNA, LRRFIP1, LRRFIP2, LSP1, LTA4H, LY6E, MACROH2A1, MAFB, MAP1LC3B, MARCKS, MBP, MCUR1, MMP19, MMP9, MNDA, MRPL41, MS4A4A, MS4A6A, MS4A7, MT2A, MTSS1, MX1, MYL12A, NAAA, NCF4, NCOR1, NDFIP1, NFKBIA, NIBAN1, NICOL1, NKG7, NPC2, NR4A1, NR4A2, NT5C, PAK1, PAPSS2, PCBD1, PDIA3, PFN1, PGLS, PHACTR1, PIK3R1, PLAAT4, PLTP, PNRC1, POMP, PSAP, PSMA4, PSMB10, PSMB8, PSMB9, PSME1, PSME2, RANBP1, RBM17, RESF1, RGS1, RHOB, RNASE1, RNASET2, RNF130, S100A11, S100B, SAMD9L, SEC61B, SELENOP, SERP1, SERPING1, SLC25A39, SLC40A1, SLC7A7, SP110, SQSTM1, SRGN, STAB1, STAT1, SUB1, SYNGR2, TFRC, TMEM160, TMEM176A, TMEM176B, TMSB10, TNFSF10, TPM3, TRAPPC5, TRIM22, TSPAN4, UBE2B, UBE2D1, UBE2L6, UQCRFS1, VAMP5, VSIG4, WARS1, XBP1, YBX1, ZEB2, ZFAND5, ZFP36, ZFP36L2

Column: 12943_2021_1419_MOESM8_ESM.xlsx-C3_EC1-Unnamed_0; 12943_2021_1419_MOESM8_ESM.xlsx-C3_EC1-Gene
Caption: DEGs to be present in monoclonal γδ T cell clusters (Fig. 5 F, Table S6-S**7**)  Additional file 8: Table S7
Genes (192): ACADVL, ACAP2, ACTN1, ADAM15, AKR1C3, ANP32B, ANXA11, APP, AQP1, ARF5, ARHGAP29, ARL6IP4, ATP6V0C, B2M, BST2, C1QBP, C1R, CARD16, CCDC85B, CCN2, CD320, CD34, CD74, CDH13, CFLAR, CLEC14A, COX5A, CRIM1, CST3, CTSS, CTSW, CX3CL1, CXCL10, CXCL11, CXCL12, CXCL9, CYC1, CYP1B1, CYYR1, DEK, DPP7, DUSP2, DUT, EEF1G, EHD4, EIF4A3, EIF5A, ENG, EPSTI1, ESAM, ETS2, EVA1C, FBL, FLOT1, FLT1, FNTA, FOS, FTH1, GADD45GIP1, GASK1B, GBP1, GBP2, GBP4, GBP5, GNPTG, GRB2, GSN, GTF3A, GUK1, GZMA, GZMK, HLA-A, HLA-B, HLA-C, HLA-DMA, HLA-DPA1, HLA-DPB1, HLA-DQA1, HLA-DQB1, HLA-DRA, HLA-DRB1, HLA-E, HLA-F, HMG20B, HMGN1, HNRNPAB, ID1, IDO1, IER2, IFI27, IFI44L, IFI6, IFIT2, IFIT3, IFITM1, IFITM2, IFITM3, IGFBP4, IGFBP7, IL18BP, IL32, IRF1, ISCU, ISG15, ISG20, ITM2A, ITM2B, JUNB, KHDRBS1, LAP3, LGALS9, LIFR, LMCD1, LMNA, LRRFIP1, LRRFIP2, LY6E, MACROH2A1, MAP1LC3B, MDK, MGLL, MRPL41, MRPS34, MT2A, MX1, MYDGF, MZT2A, MZT2B, NCOR1, NDFIP1, NECTIN2, NKG7, NPDC1, OPTN, P4HB, PARP14, PDIA3, PFN1, PGLS, PLA1A, PLAAT4, PLVAP, PPM1G, PROS1, PRSS23, PSMB10, PSMB9, PSME1, PSME2, PYURF, RAMP2, RANBP1, RBM17, RCN1, RNF213, RRAGA, SAMD9L, SAMHD1, SCARB1, SERP1, SLC25A39, SMARCB1, SNRPB, SNX3, SOD2, SPTBN1, SRRT, STAT1, SYNE2, SYNGR2, TAP1, THBS1, TMEM160, TMSB10, TNFAIP3, TNFSF10, TRAPPC5, TRIM22, TSPAN13, TUBA1B, TUBB, UBD, UBE2B, UBE2J1, UBE2L6, UQCRFS1, VAMP5, VWA1, WARS1, XBP1, YBX1, ZFP36L2

Column: 12943_2021_1419_MOESM8_ESM.xlsx-C4_TC3-Unnamed_0; 12943_2021_1419_MOESM8_ESM.xlsx-C4_TC3-Gene
Caption: DEGs to be present in monoclonal γδ T cell clusters (Fig. 5 F, Table S6-S**7**)  Additional file 8: Table S7
Genes (33): ANP32B, CAPG, CD55, CD74, COX5A, CXCL14, DUSP2, EEF1A1, FTH1, GTF3A, GUK1, GZMA, HLA-DRA, HLA-DRB1, HMGN1, IFI27, IL32, ITM2B, JUNB, LGALS1, LGALS3, MAP1LC3B, MT1X, MT2A, NBAS, PDIA3, PFN1, RGCC, S100A10, S100A6, SERP1, YBX1, ZFP36L2

Column: 12943_2021_1419_MOESM8_ESM.xlsx-C5_TC4-Unnamed_0; 12943_2021_1419_MOESM8_ESM.xlsx-C5_TC4-Gene
Caption: DEGs to be present in monoclonal γδ T cell clusters (Fig. 5 F, Table S6-S**7**)  Additional file 8: Table S7
Genes (418): ACAA2, ACADVL, ACTR3B, ADA, ADAM15, ADH5, ADRM1, ALOX5AP, ANK2, ANP32B, ANTKMT, AP1S1, AP2A1, AREG, ARF5, ARHGAP15, ARHGAP4, ARHGAP9, ARL2, ARPC1B, ARPC5L, ATP1A1, ATP1B3, ATP5F1D, ATP5MF, ATP6V0C, ATP6V0E2, ATP6V1F, BANF1, BAX, BAZ1B, BCAP31, BID, BIRC3, BSG, BST2, BUD23, C12orf75, C1QBP, C1orf162, CALR, CALU, CANX, CAPG, CCDC85B, CCR6, CCT2, CCT3, CD247, CD47, CD5, CD52, CD63, CD69, CD70, CD74, CD9, CDIP1, CDKN1A, CDKN1B, CGAS, CHCHD3, CHMP2A, CHRAC1, CIAO1, CISD3, CITED2, CLIC1, CLTA, CLU, CNN2, COMT, COMTD1, COPS6, CORO1B, COX5A, CST7, CSTB, CTHRC1, CTSC, CTSH, CTSW, CUL1, CXCR4, CYC1, CYRIB, CYTIP, DBN1, DCUN1D5, DEK, DNAJC2, DRAP1, DTD1, DUSP2, DYNC2I1, EBP, EEF2, EFHD2, EGLN3, EI24, EIF4A3, EIF4H, EIF5A, ELOVL6, EMD, ENO1, EPS8L2, ESYT2, ETHE1, EZH2, EZR, FAAP20, FAM50B, FIS1, FKBP11, FLT3LG, FNTA, FOS, FPGS, FYB1, GADD45GIP1, GALK1, GLUL, GNB2, GNG2, GNLY, GPATCH4, GPI, GPX4, GRB2, GRSF1, GTF3A, GUK1, GUSB, GYG1, GZMA, GZMB, GZMH, GZMK, GZMM, H1-2, H2AC13, HAGHL, HCST, HEXB, HMGA1, HMGB2, HMGN1, HMGN3, HNRNPAB, HSD3B7, HSPB1, HSPD1, HSPE1, ICAM3, ID2, ID3, IDH2, IFITM1, IFITM2, IFRD2, IKZF3, IL26, IL32, IL7R, ITGAD, ITGB1, ITM2A, ITM2B, ITM2C, JMJD6, JTB, JUNB, KDSR, KLRC1, KPNA2, KRT1, KRT81, KRT86, LAGE3, LAMTOR4, LAT2, LIMD2, LMNA, LOXL1, LPIN1, LRPPRC, LRRFIP1, LRRFIP2, LSM10, LSM4, LSM7, LTB, LTBP1, LUC7L2, LY6E, LYAR, MACROH2A1, MAP1LC3B, MAPRE2, MATK, MBP, MCM3, MCM5, MCM7, MCRIP2, MCUB, MCUR1, MDH2, ME2, METTL26, MGST3, MICOS10, MICU2, MLEC, MOSPD3, MPG, MRPL16, MRPL20, MRPL3, MRPL41, MRPL54, MRPS26, MRPS34, MRPS6, MT2A, MVP, MYC, MYDGF, MYL6, MZB1, MZT2A, MZT2B, NAA10, NAE1, NBAS, NCBP2AS2, NCOR1, NDFIP1, NDFIP2, NDUFB2, NELFCD, NICOL1, NINJ1, NKG7, NME1, NME3, NOL7, NOS3, NPM1, NT5C, NUCB2, NUCLEOLIN, OAZ1, OCIAD1, ORAI2, PA2G4, PAG1, PCBD1, PDAP1, PDE4D, PDIA3, PDIA6, PDK3, PFDN2, PFN1, PGLS, PHB1, PHLDA1, PHLDA2, PI16, PIGT, PITHD1, POLDIP2, POLR1H, POMZP3, PPA1, PPFIBP1, PPM1G, PPP1CC, PPP1R2, PPP2R2B, PRDX1, PRELID1, PRF1, PSIP1, PSMA3, PSMA6, PTGES3, PTPN6, PTPN7, PUS7, PYCARD, RAB27B, RAB5IF, RAC2, RANBP1, RBM17, RBPJ, REEP4, RFC2, RGS16, RHEB, RHOC, RNF126, RNF213, RNPEP, S100A6, SAMD3, SAMSN1, SASH3, SCCPDH, SDCBP, SDF2L1, SEM1, SEMA4D, SERP1, SFN, SH2D2A, SIGLEC7, SIGMAR1, SLAMF1, SLC25A39, SLC27A2, SLC2A3, SLC38A5, SLCO4A1, SLX9, SMAP2, SMARCA4, SMARCB1, SMIM30, SMKR1, SMYD2, SNRNP25, SNRPA1, SNX10, SNX3, SPNS1, SRGN, SRP68, SRRM2, SRRT, SSBP1, SSBP3, SSBP4, SSNA1, STAP1, STARD3NL, STAT1, STOML2, STRN4, SYNE2, SYNGR2, SYPL1, TAGLN2, TBPL1, TCF7, TCN1, TESC, TGIF1, THEM4, THEM6, THOP1, TIMM13, TKT, TMED10, TMEM109, TMEM147, TMEM160, TMEM165, TMEM273, TMEM91, TMIGD2, TMSB10, TMSB4X, TMUB1, TNFAIP3, TOMM5, TOR2A, TOR3A, TPI1, TPM4, TPT1, TRAP1, TRAPPC1, TRAPPC5, TRAT1, TRIP6, TSC22D3, TSC22D4, TSEN54, TUBA1A, TUBA1B, TUBA1C, TXN, TYROBP, UBE2F, UBE2I, UBE2J1, UCK2, UHRF1, UNC13D, UQCRFS1, UROS, USP14, USP20, VAMP8, VAPA, VASP, VIM, VPS26A, YBX1, ZFAND5, ZFP36, ZNF331, ZNHIT1, ZYX

Column: 12943_2021_1419_MOESM8_ESM.xlsx-C6_MPh1-Unnamed_0; 12943_2021_1419_MOESM8_ESM.xlsx-C6_MPh1-Gene
Caption: DEGs to be present in monoclonal γδ T cell clusters (Fig. 5 F, Table S6-S**7**)  Additional file 8: Table S7
Genes (51): ANTXR1, APPL1, ARPC1B, B2M, CCDC85B, CCL18, COX5A, CST3, CSTB, CTSB, CTSW, CTSZ, CXCL9, EIF5A, FTH1, GADD45GIP1, GATM, GSN, GUK1, GZMA, GZMK, HMGN1, IFI27, ITM2B, LAGE3, LMNA, MAP1LC3B, MMP9, MRPL41, NICOL1, NKG7, PDIA3, PFN1, PGLS, PLAU, RANBP1, RNF130, S100A9, SERP1, SLC40A1, SNX3, SPI1, STAT1, SYNE2, TMEM160, TMSB10, TPM4, TRAPPC5, TUBA1B, UQCRFS1, YBX1
